Paper: PMC7929451
Source: Rummagene, which extracts columns of genes from supplementary tables. Genes are given as human symbols even where the study used another organism, and not in the table's order.

Column: suppltable1_bbaa419.xls-Correlators-Seed
Genes (35): BST2, DDX5, EZR, IFITM2, COPB2, IMPDH1, OSBP, IFITM3, PPIA, PPIH, HNRNPA1, GBF1, PPIG, BSG, ABL2, FURIN, IFITM1, PIKFYVE, PRKCI, DDX1, IMPDH2, CDK6, CTSL, ZCRB1, TOP3B, VAPA, GSK3A, COPB1, NRP1, GSK3B, EIF2AK2, PPIB, TPCN2, TMPRSS2, ACE2
